Paper: PMC3924827
Gene lists read by software from the paper's tables and supplementary files (Rummagene). Names were converted to human gene symbols, whatever the organism studied; row order is not kept.

Column: genes-04-00457.pdf-1-Target
Genes (8): APP ATXN1 ATXN3 BACE1 CDK5 LRRK2 PSEN1 SOD1
